Paper: PMC10627511
Source: Rummagene, which extracts columns of genes from supplementary tables. Genes are given as human symbols even where the study used another organism, and not in the table's order.

Column: elife-90198-supp1.docx-0-ABL1
Caption: were then size-selected using agarose gel electrophoresis. A targeted NGS panel of 457 genes (**Supplementary file 1**)  The list of 457 genes detected in this study.Footnotes: Listed in this file are 457 genes, known to be frequently mutated in tumors, and were designed to compose a targeted NGS panel in this study to capture targeted DNA segments
Genes (41): ACVR1B ACVR2A AJUBA AKT1 AKT2 AKT3 ALK ALOX12B AMER1 APC AR ARAF ARFRP1 ARHGAP35 ARHGEF12 ARID1A ARID2 ARID5B ASXL1 ATM ATR ATRX AURKA AURKB AXIN1 AXIN2 AXL B2M B4GALT3 BAGE BAP1 BARD1 BCL2 BCL2L1 BCL2L2 BCL6 BCOR BCORL1 BLM BMPR1A BRAF

Column: elife-90198-supp1.docx-0-BRCA1
Genes (41): BRCA2 BRD4 BRIP1 BTG1 BTG2 BTK BTLA CALR CARD11 CASP8 CBFB CBL CCND1 CCND2 CCND3 CCNE1 CD160 CD22 CD244 CD274 CD276 CD28 CD38 CD48 CD69 CD70 CD79A CD79B CD80 CD86 CDC73 CDH1 CDK12 CDK4 CDK6 CDK8 CDKN1A CDKN1B CDKN2A CDKN2B EMSY

Column: elife-90198-supp1.docx-0-CDKN2C
Genes (40): CEBPA CHEK1 CHEK2 CIC CREBBP CRKL CSF1R CSF3R CTAG2 CTCF CTLA4 CTNNA1 CTNNB1 CUL3 CUL4A CXCR4 CYP17A1 DAXX DDR1 DDR2 DICER1 DIS3 DNMT3A DOT1L EED EGFR EGR3 EIF4A2 ELF3 EOMES EP300 EPCAM EPHA1 EPHA2 EPHA3 EPHB1 EPHB4 EPHB6 EPPK1 ERBB2

Column: elife-90198-supp1.docx-0-ERBB3
Genes (41): ERBB4 ERCC2 ERCC3 ERCC4 ERCC5 ERG ERRFI1 ESR1 ETV1 EZH2 FANCA FANCC FANCG FANCL FANCM FAS FBXW7 FGF10 FGF12 FGF14 FGF19 FGF23 FGF3 FGF4 FGF6 FGFR1 FGFR2 FGFR3 FGFR4 FH FLCN FLT1 FLT3 FLT4 FOXA1 FOXA2 FOXL2 FOXO3 FOXP1 FRK FUBP1

Column: elife-90198-supp1.docx-0-GABRA6
Genes (40): GAGE1 GALNT12 GATA1 GATA2 GATA3 GATA4 GATA6 GNA11 GNA13 GNAQ GNAS GREM1 GRM3 GSK3B H1-2 H2BC5 H3-3A H3-5 HAVCR2 HDAC1 HDAC2 HDAC3 HDAC6 HGF HNF1A HRAS HSD3B1 ICOS ICOSLG ID3 IDH1 IDH2 IGF1R IGF2 IKBKE IKZF1 IL7R INPP4B INSR IRF2

Column: elife-90198-supp1.docx-0-IRF4
Genes (41): IRS2 ITK JAK1 JAK2 JAK3 JUN KDM5A KDM5C KDM6A KDR KEAP1 KEL KIT KITLG KLHL6 KMT2A KMT2B KMT2C KMT2D KRAS LAG3 LCK LEF1 LIFR LIMK1 LRRK2 LTK LYN MAF MAGEA1 MAGEA12 MAGEA3 MAGEA4 MAGEC2 MAP2K1 MAP2K2 MAP2K4 MAP3K1 MAP3K13 MAPK1 MAPK11

Column: elife-90198-supp1.docx-0-MAPK8IP1
Genes (41): MCL1 MDM2 MDM4 MECOM MED12 MEF2B MEN1 MERTK MET MGMT MITF MKNK1 MLH1 MLH3 MPL MRE11 MSH2 MSH3 MSH6 MST1R MTAP MTOR MUTYH MYC MYCL MYCN MYD88 NAV3 NBN NCOA4 NCOR1 NEK11 NF1 NF2 NFE2L2 NFE2L3 NFKBIA NKX2-1 NOTCH1 NOTCH2 NOTCH3

Column: elife-90198-supp1.docx-0-NOTCH4
Genes (41): NPM1 NRAS NRG1 NSD1 NSD2 NSD3 NT5C2 NT5E NTRK1 NTRK2 NTRK3 P2RY8 PALB2 PARP1 PARP2 PARP3 PAX5 PBRM1 PCBP1 PCNA PDCD1 PDCD1LG2 PDGFRA PDGFRB PDK1 PHF6 PHOX2B PIGF PIK3C2B PIK3C2G PIK3CA PIK3CB PIK3CD PIK3CG PIK3R1 PIK3R2 PIM1 PMS1 PMS2 POLD1 PRKN

Column: elife-90198-supp1.docx-0-POLE
Genes (41): POLQ PPARG PPM1D PPP2R1A PPP2R2A PRDM1 PRF1 PRKAR1A PRKCI PRX PTCH1 PTEN PTK6 PTPN11 PTPRD PTPRK PTPRO PTPRT QKI RAC1 RAD21 RAD50 RAD51 RAD51B RAD51C RAD51D RAD52 RAD54L RAF1 RARA RB1 RBM10 RECQL RECQL4 REL RET RICTOR RNF43 ROS1 RPA1 RPA2

Column: elife-90198-supp1.docx-0-RPA3
Genes (41): RPL22 RPL5 RPTOR RUNX1 SDHA SDHB SDHC SDHD SETBP1 SETD2 SF3B1 SGK1 SH2D1A SIK1 SIN3A SLAMF7 SMAD2 SMAD4 SMARCA4 SMARCB1 SMC1A SMC3 SMO SNCAIP SOCS1 SOX17 SOX2 SOX9 SPATA2 SPEN SPOP SRC STAG2 STAT3 STK11 SUFU SYK TAF1 TAS2R38 TBL1XR1 TBX3

Column: elife-90198-supp1.docx-0-TEK
Genes (36): TENT5C TET1 TET2 TGFB1 TGFBR2 TIPARP TLR4 TNF TNFAIP3 TNFRSF14 TNFRSF18 TNFRSF4 TNFSF11 TNFSF14 TNFSF18 TNFSF4 TOP1 TP53 TSC1 TSC2 TSHR TSHZ2 TSHZ3 TYRO3 U2AF1 USP9X VEGFA VEGFB VEZF1 VHL VTCN1 WT1 XPO1 XRCC2 ZNF217 ZNF703
